Source: Rummagene, which extracts columns of genes from supplementary tables. Genes are given as human symbols even where the study used another organism, and not in the table's order.

Genes (5): BAX, PNMA3, PNMA2, BDNF, TPH2
Column: cells-11-00889.nxml--Gene_Symbol
Caption: was found to be reduced in cortical neurons of Parkinson’s disease (PD) [70]. In **Table 1**  The molecules involved in the action of MOAP1 in neuron-related traits or diseases and their functionsPNMA2PNMA3BAXTPH2BDNF

Paper: PMC8909730
